Source: Rummagene, which extracts columns of genes from supplementary tables. Genes are given as human symbols even where the study used another organism, and not in the table's order.

Genes (6): PLK1, MDM2, MTOR, GAPDH, CCND1, BRCA2
Column: 13402_2023_826_MOESM3_ESM.xlsx-primers-Supplementary_Table_S2_The_sequences_of_the_primers_used_in_the_study
Caption: of glyceraldehyde-3-phosphate dehydrogenase (GAPDH). The specific primer sequences used are listed in Supplementary Table **S2**  Supplementary file3 (XLSX 9.75 KB)

Genes (243): FGD6, SP100, NAV1, GATA6, PLCB1, HOXD11, EIF4B, PLEKHO1, PRR14L, EEF1G, ZNF568, MAPRE1, MSL3, APC2, ATP5F1A, COL5A2, IGSF22, SVEP1, SMARCC1, INPP4A, NMRK2, PCDHGB4, MTOR, AP5B1, JAK1, DNAH7, TFDP2, FBXL18, CEP72, METTL14, TRIM8, CROCC, PKDREJ, KLF15, AP1G1, FRMD4A, GLG1, IPO4, PLEKHH3, MUC13, INF2, DPYSL2, PCYT1A, TBC1D12, TMEM131, ATF7IP2, CELSR1, DNAJC6, RPS19, ZNF468, FATE1, AQP6, CCDC171, MAPK4, HSPD1, LDHAL6A, PDIA3, RING1, CRHBP, ZNF713, SPATA31C1, HNRNPCL1, TPRN, NFKB2, RBMY1C, NLRC5, CLCA2, DPP8, DRC11, SEPTIN5, FBXL19, CSF2, NUDCD3, KCNJ5, HMCN2, SUDS3, MIF, CEP250, NAP1L1, ZNF469, IGDCC4, HEYL, TUBB, PUM2, ACIN1, EIF4A1, TAGLN, ADAM33, C5AR1, DNHD1, PDS5B, ZC3H12B, SP110, XIRP2, NUP107, PLAAT3, EVC, PPEF2, RPL15, SGCB, BEST2, LMO7, STARD9, CLDN12, NDST2, TCF4, FARP1, HIVEP2, BRCA2, LDHB, ZDHHC18, TP53BP1, RRM2B, PHKG1, PRP4K, DVL1, CCDC62, CCDC170, TRIM23, WNT8A, ASS1, TSKS, CACNA1E, ZNF317, TRIB1, ARID4B, GABRA3, FBF1, IL1R1, FASN, ACSM2A, SPATA31H1, COL12A1, TUBB4B, PIP5K1A, RRP1B, TMEM14C, APC, TRPM3, B4GALT1, ACVR1C, RABEP1, COPG2, RPL7A, KCNQ5, SYNM, AHNAK2, MICAL2, KRT7, SLC30A3, HMX1, LUC7L2, HSP90AB1, OSBPL7, OGDH, DEK, ADAMTS9, NAV3, FMO2, TCF20, CLSTN2, TMC6, RAB38, SLC24A4, CASP2, H2AC20, MALSU1, UQCRC2, MBLAC2, PHB1, AKAP13, RNF139, RPL19, SOHLH1, CPAP, FLG, MAP7D3, TMEM236, ATAD2, FCSK, RPL18, KDM2A, RASGRP1, MICALL2, TRIM33, PABPN1, RANBP2, MED7, RGS20, ARHGAP23, NPM1, SOX1, PLIN4, TMEM181, COL11A1, BEND6, FOXF1, PCDH10, SORCS2, TRIOBP, SCRIB, ARID5A, TRPM6, NUP98, C1S, SLC66A3, ACADS, MYO7B, SRP14, SSC5D, RNF39, HPSE2, HNMT, MFF, XKR7, WDR11, SPATA20, PCSK9, ALDOA, SMARCA2, TMPRSS12, POLR1A, ABCC6, MAGI2, OTOP3, RAPGEF3, GFPT1, VWA8, PPP1R13L, C1orf50, IQCH, HNF4A, TMF1, TRAPPC1, SDK2, PPP2R2D, GRM1, TAT, NACC1, NUDT8, VANGL1, SAMD9, RBM33
Column: 13402_2023_826_MOESM5_ESM.xlsx-Proteins-Unnamed_19
Caption: MIR4435-2HG directly binds to more than 200 functional proteins in T24 cells (Supplementary Table **S4**)  Supplementary file5 (XLSX 78.7 KB)

Paper: PMC10618329
